Paper: PMC8504200
Source: Rummagene, which extracts columns of genes from supplementary tables. Genes are given as human symbols even where the study used another organism, and not in the table's order.

Column: mmc1.docx-0-Gene
Caption: In total, 77 inherited arrhythmia- and cardiomyopathy-related genes were analyzed across both capture systems (**Supplemental Table 1**)  Supplemental Tables 1 and 2
Genes (76): FKTN VCL DES SCN3B NEXN CALM1 LDB3 MYH6 TTN PKP2 SDHA DSP FXN DSC2 KCNQ1 TNNT2 RYR2 LAMA4 ACTC1 CACNB2 KCNJ8 CSRP3 JUP CAV3 SCN1B CRYAB ACTN2 MYPN TMPO TCAP PRKAG2 SGCD CALR3 MYBPC3 MYLK2 DMD SCN4B CACNA2D1 KCNE2 KCNJ5 MYL2 ANK2 GLA TNNC1 TPM1 TNNI3 RANGRF TGFB3 LAMP2 MYL3 SNTA1 PLN RBM20 ABCC9 GPD1L KCNJ2 MYOZ2 ANKRD1 KCNE3 RAF1 SCN5A HCN4 LMNA KCNE1 MYH7 HFE CACNA1C CASQ2 PDLIM3 DSG2 AKAP9 FKRP JPH2 KCNH2 PTPN11 TMEM43
